Paper: PMC10630426
Gene lists read by software from the paper's tables and supplementary files (Rummagene). Names were converted to human gene symbols, whatever the organism studied; row order is not kept.

Column: 41467_2023_42700_MOESM4_ESM.xlsx-Supplementary_Data_19-Unnamed_4; 41467_2023_42700_MOESM4_ESM.xlsx-Supplementary_Data_20-Unnamed_4; 41467_2023_42700_MOESM4_ESM.xlsx-Supplementary_Data_21-Unnamed_4; 41467_2023_42700_MOESM4_ESM.xlsx-Supplementary_Data_22-Unnamed_4; 41467_2023_42700_MOESM4_ESM.xlsx-Supplementary_Data_23-Supplementary_Data_23_Subgenome_information_for_polyploid_RKNs_Assembly_v2; and 1 more
Caption: collected 5 nematodes, including 4 mitotic parthenogenetic allopolyploids (Mi, Mj, and two Ma), and **1**  Supplementary Data 1-27
Genes (11): C12orf57, SUPT20H, BBS9, C6, C3, C2, C9, C4A, PLAC8, C7, C5
